Paper: PMC6408962
Gene lists read by software from the paper's tables and supplementary files (Rummagene). Names were converted to human gene symbols, whatever the organism studied; row order is not kept.

Column: v1.xml-Table_2-Unnamed_0
Genes (10): CCL5 IL10 IL13 IL17A IL2 IL4 IL5 IL6 IL7 IL9
